Paper: PMC10519956 (part 1 of 2)
Gene lists read by software from the paper's tables and supplementary files (Rummagene). Names were converted to human gene symbols, whatever the organism studied; row order is not kept.

Column: 41467_2023_41670_MOESM8_ESM.xlsx-Appendiceal_Adenocarcinoma-MSK-MET_PARENTS
Caption: to the Pan-Cancer Atlas32 and the MSK-MET41 datasets, considering a total of more than 3**5**  Supplementary Data 5
Genes (6): AKT1, CARD11, GNAS, SMAD2, TGFBR2, TP53

Column: 41467_2023_41670_MOESM8_ESM.xlsx-Appendiceal_Adenocarcinoma-MSK-MET_CHILDREN
Caption: to the Pan-Cancer Atlas32 and the MSK-MET41 datasets, considering a total of more than 3**5**  Supplementary Data 5
Genes (8): APC, GNAS, KMT2D, KRAS, PIK3CA, SMAD3, SMAD4, TP53

Column: 41467_2023_41670_MOESM8_ESM.xlsx-Bladder_Urothelial-MSK-MET_PARENTS
Caption: to the Pan-Cancer Atlas32 and the MSK-MET41 datasets, considering a total of more than 3**5**  Supplementary Data 5
Genes (7): ARID1A, ERBB2, ERBB3, ERCC2, FGFR3, TERT, TP53

Column: 41467_2023_41670_MOESM8_ESM.xlsx-Bladder_Urothelial-MSK-MET_CHILDREN
Caption: to the Pan-Cancer Atlas32 and the MSK-MET41 datasets, considering a total of more than 3**5**  Supplementary Data 5
Genes (8): ATM, CREBBP, EP300, KDM6A, KMT2C, KMT2D, PIK3CA, RB1

Column: 41467_2023_41670_MOESM8_ESM.xlsx-Breast_Ductal_HR-HER2-MSK-MET_PARENTS
Caption: to the Pan-Cancer Atlas32 and the MSK-MET41 datasets, considering a total of more than 3**5**  Supplementary Data 5
Genes (5): ARID1A, ERBB2, FOXA1, PIK3CG, TP53

Column: 41467_2023_41670_MOESM8_ESM.xlsx-Breast_Ductal_HR-HER2-MSK-MET_CHILDREN
Caption: to the Pan-Cancer Atlas32 and the MSK-MET41 datasets, considering a total of more than 3**5**  Supplementary Data 5
Genes (5): DOT1L, ERBB3, FOXA1, NSD1, PTPRD

Column: 41467_2023_41670_MOESM8_ESM.xlsx-Breast_Ductal_HR_HER2--MSK-MET_PARENTS
Caption: to the Pan-Cancer Atlas32 and the MSK-MET41 datasets, considering a total of more than 3**5**  Supplementary Data 5
Genes (9): AKT1, CBFB, FOXA1, GATA3, MAP2K4, MAP3K1, PIK3CA, PTEN, TP53

Column: 41467_2023_41670_MOESM8_ESM.xlsx-Breast_Ductal_HR_HER2--MSK-MET_CHILDREN
Caption: to the Pan-Cancer Atlas32 and the MSK-MET41 datasets, considering a total of more than 3**5**  Supplementary Data 5
Genes (10): ARID1A, CBFB, ESR1, FAT1, FOXA1, GATA3, PIK3CA, PTEN, SF3B1, TP53

Column: 41467_2023_41670_MOESM8_ESM.xlsx-Breast_Ductal_HR_HER2-MSK-MET_PARENTS
Caption: to the Pan-Cancer Atlas32 and the MSK-MET41 datasets, considering a total of more than 3**5**  Supplementary Data 5
Genes (6): ATM, CBFB, CDK12, KMT2D, PRDM1, TP53

Column: 41467_2023_41670_MOESM8_ESM.xlsx-Breast_Ductal_HR_HER2-MSK-MET_CHILDREN
Caption: to the Pan-Cancer Atlas32 and the MSK-MET41 datasets, considering a total of more than 3**5**  Supplementary Data 5
Genes (7): ARID1A, ERBB3, FLT4, KMT2C, PIK3CA, PTEN, TP53

Column: 41467_2023_41670_MOESM8_ESM.xlsx-Breast_Ductal_Triple_Negative-MSK-MET_PARENTS
Caption: to the Pan-Cancer Atlas32 and the MSK-MET41 datasets, considering a total of more than 3**5**  Supplementary Data 5
Genes (5): AKT1, ATRX, NF1, PTEN, TP53

Column: 41467_2023_41670_MOESM8_ESM.xlsx-Breast_Ductal_Triple_Negative-MSK-MET_CHILDREN
Caption: to the Pan-Cancer Atlas32 and the MSK-MET41 datasets, considering a total of more than 3**5**  Supplementary Data 5
Genes (7): BRCA2, CREBBP, KMT2C, KMT2D, NF1, NOTCH1, RB1

Column: 41467_2023_41670_MOESM8_ESM.xlsx-Breast_Lobular_HR-MSK-MET_PARENTS
Caption: to the Pan-Cancer Atlas32 and the MSK-MET41 datasets, considering a total of more than 3**5**  Supplementary Data 5
Genes (6): AKT1, CBFB, CDH1, ERBB2, PIK3CA, TBX3

Column: 41467_2023_41670_MOESM8_ESM.xlsx-Breast_Lobular_HR-MSK-MET_CHILDREN
Caption: to the Pan-Cancer Atlas32 and the MSK-MET41 datasets, considering a total of more than 3**5**  Supplementary Data 5
Genes (6): ARID1A, ESR1, FOXA1, KMT2C, MAP3K1, TP53

Column: 41467_2023_41670_MOESM8_ESM.xlsx-Cervical_Squamous_Cell-MSK-MET_CHILDREN
Caption: to the Pan-Cancer Atlas32 and the MSK-MET41 datasets, considering a total of more than 3**5**  Supplementary Data 5
Genes (6): FAT1, GATA1, KMT2C, PIK3CA, PTEN, RB1

Column: 41467_2023_41670_MOESM8_ESM.xlsx-Cholangio_Extrahepatic-MSK-MET_PARENTS
Caption: to the Pan-Cancer Atlas32 and the MSK-MET41 datasets, considering a total of more than 3**5**  Supplementary Data 5
Genes (8): ARID1A, ATM, ERBB2, ERBB3, KRAS, TGFBR2, TP53, U2AF1

Column: 41467_2023_41670_MOESM8_ESM.xlsx-Cholangio_Extrahepatic-MSK-MET_CHILDREN
Caption: to the Pan-Cancer Atlas32 and the MSK-MET41 datasets, considering a total of more than 3**5**  Supplementary Data 5
Genes (8): ARID1A, ASXL1, ERBB3, KRAS, NF1, PTPRD, SMAD4, U2AF1

Column: 41467_2023_41670_MOESM8_ESM.xlsx-Cholangio_Intrahepatic-MSK-MET_PARENTS
Caption: to the Pan-Cancer Atlas32 and the MSK-MET41 datasets, considering a total of more than 3**5**  Supplementary Data 5
Genes (6): ARID1A, BRAF, FGFR2, IDH1, KRAS, TP53

Column: 41467_2023_41670_MOESM8_ESM.xlsx-Cholangio_Intrahepatic-MSK-MET_CHILDREN
Caption: to the Pan-Cancer Atlas32 and the MSK-MET41 datasets, considering a total of more than 3**5**  Supplementary Data 5
Genes (5): ARID1A, IDH1, KMT2C, PBRM1, TERT

Column: 41467_2023_41670_MOESM8_ESM.xlsx-Colorectal_Hypermutated-MSK-MET_PARENTS
Caption: to the Pan-Cancer Atlas32 and the MSK-MET41 datasets, considering a total of more than 3**5**  Supplementary Data 5
Genes (9): ANKRD11, BRAF, FAT1, KMT2B, KMT2D, KRAS, NOTCH3, PTPRS, ZFHX3

Column: 41467_2023_41670_MOESM8_ESM.xlsx-Colorectal_Hypermutated-MSK-MET_CHILDREN
Caption: to the Pan-Cancer Atlas32 and the MSK-MET41 datasets, considering a total of more than 3**5**  Supplementary Data 5
Genes (5): APC, CREBBP, FBXW7, PIK3CA, POLE

Column: 41467_2023_41670_MOESM8_ESM.xlsx-Colorectal_MSS-MSK-MET_PARENTS
Caption: to the Pan-Cancer Atlas32 and the MSK-MET41 datasets, considering a total of more than 3**5**  Supplementary Data 5
Genes (6): AMER1, KRAS, PIK3CA, SMAD4, SOX9, TP53

Column: 41467_2023_41670_MOESM8_ESM.xlsx-Colorectal_MSS-MSK-MET_CHILDREN
Caption: to the Pan-Cancer Atlas32 and the MSK-MET41 datasets, considering a total of more than 3**5**  Supplementary Data 5
Genes (10): APC, ATM, BRAF, FBXW7, NRAS, PIK3CA, PTPRT, SMAD3, SMAD4, TCF7L2

Column: 41467_2023_41670_MOESM8_ESM.xlsx-Cutaneous_Squamous_Cell-MSK-MET_PARENTS
Caption: to the Pan-Cancer Atlas32 and the MSK-MET41 datasets, considering a total of more than 3**5**  Supplementary Data 5
Genes (8): ARID2, KMT2C, KMT2D, NOTCH1, NOTCH2, PTPRD, ROS1, TP53

Column: 41467_2023_41670_MOESM8_ESM.xlsx-Cutaneous_Squamous_Cell-MSK-MET_CHILDREN
Caption: to the Pan-Cancer Atlas32 and the MSK-MET41 datasets, considering a total of more than 3**5**  Supplementary Data 5
Genes (8): ARID2, FAT1, GRIN2A, KMT2D, NOTCH2, NOTCH3, SPEN, TERT

Column: 41467_2023_41670_MOESM8_ESM.xlsx-Esophageal_Adenocarinoma-MSK-MET_PARENTS
Caption: to the Pan-Cancer Atlas32 and the MSK-MET41 datasets, considering a total of more than 3**5**  Supplementary Data 5
Genes (5): KMT2D, PIK3CA, SMAD4, SMARCA4, TP53

Column: 41467_2023_41670_MOESM8_ESM.xlsx-Esophageal_Adenocarinoma-MSK-MET_CHILDREN
Caption: to the Pan-Cancer Atlas32 and the MSK-MET41 datasets, considering a total of more than 3**5**  Supplementary Data 5
Genes (6): CDKN2A, EPHA5, ERBB4, NOTCH1, PTPRD, PTPRT

Column: 41467_2023_41670_MOESM8_ESM.xlsx-Gastrointestinal_Stromal-MSK-MET_CHILDREN
Caption: to the Pan-Cancer Atlas32 and the MSK-MET41 datasets, considering a total of more than 3**5**  Supplementary Data 5
Genes (5): MAX, MGA, MTOR, TP53, TSC1

Column: 41467_2023_41670_MOESM8_ESM.xlsx-Head_and_Neck_Squamous-MSK-MET_PARENTS
Caption: to the Pan-Cancer Atlas32 and the MSK-MET41 datasets, considering a total of more than 3**5**  Supplementary Data 5
Genes (6): CDKN2A, FAT1, FBXW7, NOTCH1, TERT, TP53

Column: 41467_2023_41670_MOESM8_ESM.xlsx-Head_and_Neck_Squamous-MSK-MET_CHILDREN
Caption: to the Pan-Cancer Atlas32 and the MSK-MET41 datasets, considering a total of more than 3**5**  Supplementary Data 5
Genes (11): CASP8, EP300, KMT2C, KMT2D, NFE2L2, NSD1, PIK3CA, RB1, ROS1, TERT, TP53

Column: 41467_2023_41670_MOESM8_ESM.xlsx-Hepatocellular_Carcinoma-MSK-MET_CHILDREN
Caption: to the Pan-Cancer Atlas32 and the MSK-MET41 datasets, considering a total of more than 3**5**  Supplementary Data 5
Genes (5): APC, ARID1A, IGF1R, NFE2L2, TP53

Column: 41467_2023_41670_MOESM8_ESM.xlsx-Lung_Adenocarcinoma-MSK-MET_PARENTS
Caption: to the Pan-Cancer Atlas32 and the MSK-MET41 datasets, considering a total of more than 3**5**  Supplementary Data 5
Genes (8): ATM, BRAF, EGFR, KEAP1, KRAS, NF1, SMARCA4, STK11

Column: 41467_2023_41670_MOESM8_ESM.xlsx-Lung_Adenocarcinoma-MSK-MET_CHILDREN
Caption: to the Pan-Cancer Atlas32 and the MSK-MET41 datasets, considering a total of more than 3**5**  Supplementary Data 5
Genes (12): ATM, BRAF, EPHA3, FAT1, NF1, PIK3CA, PTPRD, PTPRT, RBM10, SMARCA4, STK11, TP53

Column: 41467_2023_41670_MOESM8_ESM.xlsx-Lung_Neuroendocrine-MSK-MET_PARENTS
Caption: to the Pan-Cancer Atlas32 and the MSK-MET41 datasets, considering a total of more than 3**5**  Supplementary Data 5
Genes (7): KDR, KEAP1, KMT2D, PTPRD, STK11, TP53, ZFHX3

Column: 41467_2023_41670_MOESM8_ESM.xlsx-Lung_Neuroendocrine-MSK-MET_CHILDREN
Caption: to the Pan-Cancer Atlas32 and the MSK-MET41 datasets, considering a total of more than 3**5**  Supplementary Data 5
Genes (9): EPHA5, FAT1, KMT2D, NF1, NTRK3, PDGFRA, PIK3CG, PTPRD, TP53

Column: 41467_2023_41670_MOESM8_ESM.xlsx-Lung_Squamous_Cell_Carcinoma-MSK-MET_PARENTS
Caption: to the Pan-Cancer Atlas32 and the MSK-MET41 datasets, considering a total of more than 3**5**  Supplementary Data 5
Genes (5): CDKN2A, FAT1, KEAP1, PTEN, TP53

Column: 41467_2023_41670_MOESM8_ESM.xlsx-Lung_Squamous_Cell_Carcinoma-MSK-MET_CHILDREN
Caption: to the Pan-Cancer Atlas32 and the MSK-MET41 datasets, considering a total of more than 3**5**  Supplementary Data 5
Genes (9): KMT2C, KMT2D, NF1, NFE2L2, PIK3CA, PTEN, ROS1, TP53, ZFHX3

Column: 41467_2023_41670_MOESM8_ESM.xlsx-Melanoma_Cutaneous-MSK-MET_PARENTS
Caption: to the Pan-Cancer Atlas32 and the MSK-MET41 datasets, considering a total of more than 3**5**  Supplementary Data 5
Genes (7): BRAF, ERBB4, GRIN2A, NF1, NRAS, PREX2, PTPRT

Column: 41467_2023_41670_MOESM8_ESM.xlsx-Melanoma_Cutaneous-MSK-MET_CHILDREN
Caption: to the Pan-Cancer Atlas32 and the MSK-MET41 datasets, considering a total of more than 3**5**  Supplementary Data 5
Genes (13): ERBB4, GRIN2A, KMT2D, NF1, PAK5, PIK3C2G, PREX2, PTPRD, PTPRT, ROS1, TERT, TP53, TP63

Column: 41467_2023_41670_MOESM8_ESM.xlsx-Melanoma_Mucosal-MSK-MET_PARENTS
Caption: to the Pan-Cancer Atlas32 and the MSK-MET41 datasets, considering a total of more than 3**5**  Supplementary Data 5
Genes (5): BRAF, KIT, NRAS, TERT, TP53

Column: 41467_2023_41670_MOESM8_ESM.xlsx-Melanoma_Mucosal-MSK-MET_CHILDREN
Caption: to the Pan-Cancer Atlas32 and the MSK-MET41 datasets, considering a total of more than 3**5**  Supplementary Data 5
Genes (9): ATRX, CTNNB1, FAT1, NF1, PIK3C2G, PIK3CA, ROS1, SF3B1, TERT

Column: 41467_2023_41670_MOESM8_ESM.xlsx-Ovarian_Clear_Cell-MSK-MET_PARENTS
Caption: to the Pan-Cancer Atlas32 and the MSK-MET41 datasets, considering a total of more than 3**5**  Supplementary Data 5
Genes (7): ARID1A, KRAS, PIK3CA, SMARCA4, SPOP, TERT, TP53

Column: 41467_2023_41670_MOESM8_ESM.xlsx-Ovarian_Clear_Cell-MSK-MET_CHILDREN
Caption: to the Pan-Cancer Atlas32 and the MSK-MET41 datasets, considering a total of more than 3**5**  Supplementary Data 5
Genes (9): ANKRD11, ARID1A, ARID1B, ATM, CTNNB1, FGFR2, PIK3R1, PPP2R1A, PTEN

Column: 41467_2023_41670_MOESM8_ESM.xlsx-Ovarian_High-Grade_Serous-MSK-MET_PARENTS
Caption: to the Pan-Cancer Atlas32 and the MSK-MET41 datasets, considering a total of more than 3**5**  Supplementary Data 5
Genes (5): ARID1A, BRCA1, KMT2A, KMT2D, PIK3CA

Column: 41467_2023_41670_MOESM8_ESM.xlsx-Pancreatic_Adenocarcinoma-MSK-MET_PARENTS
Caption: to the Pan-Cancer Atlas32 and the MSK-MET41 datasets, considering a total of more than 3**5**  Supplementary Data 5
Genes (7): CDKN2A, KMT2C, KMT2D, PIK3CA, RNF43, SMAD4, TP53

Column: 41467_2023_41670_MOESM8_ESM.xlsx-Pancreatic_Adenocarcinoma-MSK-MET_CHILDREN
Caption: to the Pan-Cancer Atlas32 and the MSK-MET41 datasets, considering a total of more than 3**5**  Supplementary Data 5
Genes (7): ATM, GNAS, KMT2C, KMT2D, PTPRT, SMAD4, TP53

Column: 41467_2023_41670_MOESM8_ESM.xlsx-Pancreatic_Neuroendocrine-MSK-MET_PARENTS
Caption: to the Pan-Cancer Atlas32 and the MSK-MET41 datasets, considering a total of more than 3**5**  Supplementary Data 5
Genes (6): ATRX, DAXX, KRAS, MEN1, TP53, TSC2

Column: 41467_2023_41670_MOESM8_ESM.xlsx-Pancreatic_Neuroendocrine-MSK-MET_CHILDREN
Caption: to the Pan-Cancer Atlas32 and the MSK-MET41 datasets, considering a total of more than 3**5**  Supplementary Data 5
Genes (10): ARID1A, ATM, IRS2, KMT2C, KMT2D, NOTCH1, PTEN, SETD2, TP53, TSC2

Column: 41467_2023_41670_MOESM8_ESM.xlsx-Prostate_Adenocarcinoma-MSK-MET_PARENTS
Caption: to the Pan-Cancer Atlas32 and the MSK-MET41 datasets, considering a total of more than 3**5**  Supplementary Data 5
Genes (7): ATM, CDK12, FOXA1, KMT2C, KMT2D, TP53, ZFHX3

Column: 41467_2023_41670_MOESM8_ESM.xlsx-Prostate_Adenocarcinoma-MSK-MET_CHILDREN
Caption: to the Pan-Cancer Atlas32 and the MSK-MET41 datasets, considering a total of more than 3**5**  Supplementary Data 5
Genes (9): APC, AR, CTNNB1, GRIN2A, KMT2C, MED12, PTEN, SPOP, ZFHX3

Column: 41467_2023_41670_MOESM8_ESM.xlsx-Renal_Clear_Cell-MSK-MET_PARENTS
Caption: to the Pan-Cancer Atlas32 and the MSK-MET41 datasets, considering a total of more than 3**5**  Supplementary Data 5
Genes (5): BAP1, KDM5C, MTOR, PBRM1, VHL

Column: 41467_2023_41670_MOESM8_ESM.xlsx-Renal_Clear_Cell-MSK-MET_CHILDREN
Caption: to the Pan-Cancer Atlas32 and the MSK-MET41 datasets, considering a total of more than 3**5**  Supplementary Data 5
Genes (6): ARID1A, KDM5C, PIK3CA, PIK3CG, PTEN, ROS1

Column: 41467_2023_41670_MOESM8_ESM.xlsx-Sarcoma_Leiomyo-MSK-MET_CHILDREN
Caption: to the Pan-Cancer Atlas32 and the MSK-MET41 datasets, considering a total of more than 3**5**  Supplementary Data 5
Genes (6): ATRX, BCOR, CARD11, KMT2A, MED12, PTPRT

Column: 41467_2023_41670_MOESM8_ESM.xlsx-Small_Bowel_cancer-MSK-MET_PARENTS
Caption: to the Pan-Cancer Atlas32 and the MSK-MET41 datasets, considering a total of more than 3**5**  Supplementary Data 5
Genes (6): APC, ARID2, BRAF, ERBB2, ERBB3, TP53

Column: 41467_2023_41670_MOESM8_ESM.xlsx-Small_Bowel_cancer-MSK-MET_CHILDREN
Caption: to the Pan-Cancer Atlas32 and the MSK-MET41 datasets, considering a total of more than 3**5**  Supplementary Data 5
Genes (6): ATM, EPHB1, ERBB2, PGR, PIK3CA, TGFBR1

Column: 41467_2023_41670_MOESM8_ESM.xlsx-Small_Cell_Lung_Cancer-MSK-MET_PARENTS
Caption: to the Pan-Cancer Atlas32 and the MSK-MET41 datasets, considering a total of more than 3**5**  Supplementary Data 5
Genes (5): CREBBP, FAT1, NOTCH1, NOTCH3, RB1

Column: 41467_2023_41670_MOESM8_ESM.xlsx-Small_Cell_Lung_Cancer-MSK-MET_CHILDREN
Caption: to the Pan-Cancer Atlas32 and the MSK-MET41 datasets, considering a total of more than 3**5**  Supplementary Data 5
Genes (7): ATRX, EPHA5, GRIN2A, NOTCH3, PREX2, RB1, TP53

Column: 41467_2023_41670_MOESM8_ESM.xlsx-Stomach_Adenocarinoma-MSK-MET_PARENTS
Caption: to the Pan-Cancer Atlas32 and the MSK-MET41 datasets, considering a total of more than 3**5**  Supplementary Data 5
Genes (7): ARID1A, ERBB2, ERBB3, FBXW7, KRAS, RHOA, TP53

Column: 41467_2023_41670_MOESM8_ESM.xlsx-Stomach_Adenocarinoma-MSK-MET_CHILDREN
Caption: to the Pan-Cancer Atlas32 and the MSK-MET41 datasets, considering a total of more than 3**5**  Supplementary Data 5
Genes (7): APC, CREBBP, ERBB4, GNAS, PIK3CA, SMAD4, TP53

Column: 41467_2023_41670_MOESM8_ESM.xlsx-Thyroid_Papillary-MSK-MET_PARENTS
Caption: to the Pan-Cancer Atlas32 and the MSK-MET41 datasets, considering a total of more than 3**5**  Supplementary Data 5
Genes (7): AKT1, BRAF, KMT2C, NRAS, NUP93, TERT, TP53

Column: 41467_2023_41670_MOESM8_ESM.xlsx-Thyroid_Papillary-MSK-MET_CHILDREN
Caption: to the Pan-Cancer Atlas32 and the MSK-MET41 datasets, considering a total of more than 3**5**  Supplementary Data 5
Genes (9): AKT1, ATM, BCOR, BRAF, HRAS, KDM5C, KRAS, SETD2, TP53
